Paper: PMC3656907
Source: Rummagene, which extracts columns of genes from supplementary tables. Genes are given as human symbols even where the study used another organism, and not in the table's order.

Column: pone.0063812.s006.xls-Sheet1-Unnamed_3
Caption: F4 (Table S1), of which 187 CpG sites could be replicated in F3 (p≤5E-5; **Table S2**)  Significant differentially-methylated CpG sites of current compared to never smokers discovered in F4 and replicated in F3. Displayed are a) the results of the linear model calculated with M-value adjusted for age, sex, BMI, alcohol and white blood cell count (p-value and explained variance), as well as the median ß-value methylation difference between current and never smokers for the discovery panel (F4) with genome-wide significance (p≤1E-07) and b) the corresponding results of the same CpG sites for the replication panel F3 for comparison (p≤5E-05); (c) the corresponding p-value gained by meta-analysis of F4 and F3; sorted by chromosome and mapinfo (Genome build 37).(XLS)  Click here for additional data file
Genes (87): CDKN1A SMIM3 EDC3 GNA12 CNTNAP2 ITGA2B CAPZB NFE2L2 ADCY9 RPS5 LINGO3 PHOSPHO1 VARS1 CRTC1 GPR68 STXBP4 CSRNP1 EEIG1 MAG INTS1 ADARB1 MTURN GPR15 MIDEAS ARRB1 SGIP1 LRP5 PTK2 MOB3A ANXA4 ALPP ARMC7 TECPR2 NCF4 ETS2 INF2 RARA GPX1 SLC43A3 SERINC5 AVPR1B EPB41L3 PTGDR2 F2RL3 TRIM69 SKI POLK SEMA7A HAP1 MCF2L PCDH9 NAV2 ARID5B ZC3H3 PPARGC1B ZFYVE21 MYO1G XKR6 NOS1AP ZNF385D SORBS1 TMEM51 TIAM2 HIC1 ITPK1 NFE2 NRROS CPAMD8 RASA3 HNRNPA1 EFCC1 GFI1 PDZD2 HTT ITGAL ANPEP CPOX JAML AHRR HIVEP3 CACNA1D LGALS7B GALNT7 PRSS23 GNG12 RAD52 ATP9A

Column: pone.0063812.s005.xls-Sheet1-Unnamed_3
Caption: methylation levels after conservative correction for multiple testing (p≤1E-07) throughout the genome in F4 (**Table S1**)  Significant differentially-methylated CpG sites of current compared to never smokers discovered in F4 and corresponding results of former smokers. Displayed are a) the results of the linear model calculated with M-value adjusted for age, sex, BMI, alcohol and white blood cell count (p-value), as well as the median ß-value methylation difference between current and never smokers for the discovery panel (F4) with genome-wide significance (p≤1E-07) and b) the corresponding results of the same CpG sites for former smokers; sorted by chromosome and mapinfo (Genome build 37).(XLS)  Click here for additional data file
Genes (496): UBR4 JAML PDE4D NCAPH AHDC1 SDCBP2 RAB27A ARID5B SUMF2 CHRNA5 WDR37 PLEK OTUB1 CXXC5 XKR6 ARRDC2 LPCAT1 CD28 TNIP2 ZNF710 CSRNP1 TBC1D14 KDM2B ANXA4 CD59 PHF19 TCP11 INF2 MAN1A1 CRACDL NDUFA11 BIN1 GIMAP8 FBXL14 CR1 EGR1 SLC43A3 GPR55 TG ESPN TMEM51 DUSP6 HPN PABPC4 KIRREL3 SNAPC2 SYNCRIP LEF1 SEMA7A ALPP ITGA2B HAP1 SGIP1 PCGF3 CLSTN1 FBXO10 EIF4G1 S100A9 GP1BA TNF AVP TRIM69 TNIK GSTO1 MAP3K14 HOPX ERICH1 UXS1 TSPAN1 GPSM3 CCDC88C ZC3H12A SMG9 SORBS1 SORT1 PTGDR2 SAMD14 MED15 DRAM1 ZNRF3 ZNF362 PARD3 TPD52L2 DDIT4 RPS5 METRNL GYPC GALNT5 ZGLP1 ETS1 EFR3B EPB41 TGFBR3 VKORC1 MYO1C LRRC32 TWF2 RBM26 FAM171A2 ZC3H3 GAS7 EDC3 PIM3 TERT MED12L NCF4 RASSF5 MINDY1 GGA3 ILDR1 SYDE1 KCNQ1 TNNT3 ARRB1 SFXN1 AGO2 TIAM2 PITPNA CUTA ATP2B4 SDF4 KAZALD1 FKBP1A CTTN FGD5 HMGA1 HOXA6 LAT GLIS1 LRP5 TSKU PITPNB MBNL2 DENND1C ETS2 MAP4K4 GGT1 CD302 PRDM16 ADPRH NFE2L3 RIIAD1 PRSS23 MEOX1 AGTRAP CTBP1 PSMB8 CLEC3B SLFN13 PHTF2 PRDM10 HK3 SH2B2 SERINC5 LFNG ANKRD11 XXYLT1 HACL2 RAD51B PIK3R5 DELE1 CUX1 ALAS1 TRIM26 NMUR1 DGKZ PATZ1 REC8 CACNA1C SPN CELF1 ZCCHC14 MBP RUNX3 RBM47 MYH10 ANKFY1 ACSS3 PLEKHG5 TPM1 SWSAP1 BCAS3 ACSL6 TNN ZNF385D PEBP4 AOC2 MAP3K5 PACS2 SLC1A5 DOK4 LDLRAP1 SLC24A3 RORA CCND3 HNRNPUL1 TAP1 PPP1R18 FGF23 RPS6KA2 TAMALIN PTK7 CACUL1 PIP4K2A GP5 RGS10 COTL1 SPEG LTB GPX1 SLC1A4 HDGF FCHO1 ZBTB20 PMEPA1 MAML2 SLC40A1 CYP1A1 ZFYVE21 IFITM1 STX1A CNR2 NKG7 LPAR2 SMAD6 PRKCA EFCC1 NUP43 SNX22 ACTN4 TRERF1 C1QTNF3 XRCC3 F2RL3 RARG NFKBIE TECPR2 PASK CHSY1 TBCD FOXP1 PDIA4 PAK4 ACTB BRCA2 SPIDR NAV2 IL1RAP F2RL1 TPI1 ARHGEF3 MYO10 LMF1 CARS2 PRKAR1B ADRA2A SFI1 SLC43A2 SIN3B ZC3H12D TOLLIP PIGV CNTNAP2 TYROBP CHD9 ZDHHC7 ERGIC1 CDK2AP1 FAAP20 AHRR NDUFS5 UNG NSL1 VARS1 HIC1 RHOG PTK2 ZBTB16 ITPK1 ENOX1 RIN3 NOS1AP ARMC2 SLC18A2 GPR15 INTS1 JADE2 LGALS7B LRP6 TIGIT CHMP4B EDN2 PITPNM1 EHD1 BCL11B CXCR2 MAS1L HTT SNX21 AVPR1B HHEX CDK6 ANPEP RNF44 GNG12 HNRNPF ITGAL STK40 E2F1 CRCP GNA12 SKI GATA3 XPO1 BARD1 RGS12 NRROS ADCY9 HIVEP3 PRMT3 RPS18 RAD52 EDARADD RASA3 PDZD2 PPP1CB AP2A2 GNG11 SIT1 SMIM3 SLA2 ZMYND8 ARMC7 CBFB STXBP2 SECISBP2L TMEM94 RRS1 ST6GALNAC3 LARP4B ST3GAL1 FNBP1 CRTC1 FGR SLC25A51 REM2 GPR68 ICAM3 UBA3 GARIN5B FAXDC2 ZNF652 LDLR CLNK AIRE EEIG1 MMP9 LIMK2 CPAMD8 LINGO3 SNTB1 GPR132 IFIT3 ASB2 HNRNPA2B1 CAPZB PSMA7 BCAS4 ARHGAP20 LHPP CTBP2 STXBP4 SLC22A15 TTC9 MFHAS1 DMBT1 CACNA1D NSD1 BAIAP2 PTPN12 SLC2A6 GJC1 MAFG ENTPD4 EPB41L3 GRAMD4 ATP9A CDKN1A NFKBIA PBX4 WIPF1 NOL4L PCDH9 DDR1 PIK3IP1 MTURN DYNC2I1 KRT8 OR5A2 ENTR1 TENM4 TMEM131L IL3 ATP11A SEPTIN9 GALNT7 SDCCAG8 RAPGEF3 NFE2L2 CD72 CCDC57 PLAT ADGRG5 PRX ADSL PLSCR3 RXRB CPOX AIP RPL3 POMGNT2 POM121C SMURF1 CCNJL PPARGC1B PTK6 THEM4 PHOSPHO1 ELOVL6 SCN8A IFT172 SHB PIP5K1C SRSF10 ATP8A2 LGALS7 MAG MCF2L PLD1 ACACA ETV6 HK1 ABTB3 SLC20A2 SYNJ2 PTPRJ GFI1 NCOR2 CYTH4 NFE2 MAD1L1 NPHP4 MIDEAS ATXN7L1 IFFO2 EAF1 ADARB1 MAN1C1 QTGAL RARA ADO SH2D3A ARVCF PGLYRP2 DGKA MFSD2B ARHGAP29 ST8SIA6 NFATC1 EHD4 DCTPP1 ZBTB25 VPS37B COMMD7 BOC CHD3 ITGAM POLK MVB12B MSRB3 CD38 ZBTB17 MYO1G PLXNA1 ZFHX3 ATF4 LCOR LRRC43 JMJD8 MOB3A ATP1B1 TLE3 PIK3CD INPP5D ARL5C QRFPR

Column: pone.0063812.s007.xls-Sheet1-Unnamed_3
Caption: also present within the significant sites of the male analysis and replicated in F3 (**Table S3**)  Significant differentially-methylated CpG sites of current compared to never smokers in males and females. Displayed are the results of the linear model calculated with M-value adjusted for age, BMI, alcohol, white blood cell count and pack-years (p-value and explained variance), as well as the median ß-value methylation difference between current and never smokers for the a) male and b) female subpopulation of F4 with genome-wide significance (p≤1E-07); sorted by chromosome and mapinfo (Genome build 37).(XLS)  Click here for additional data file
Genes (18): MIDEAS CACNA1D F2RL3 GP5 ANPEP TBC1D14 CSRNP1 CNTNAP2 MYO1G SUMF2 BLTP3B ZFYVE21 ITGAL CRTC1 AHRR CAPZB GNG12 RARA

Column: pone.0063812.s011.xls-Sheet1-Unnamed_3
Caption: these two variates had an influence on the DNA methylation state of former smokers (**Table S7**)  The combined effect of cessation time and cumulative smoke exposure on DNA methylation. The results of the linear model are displayed, calculated with M-value adjusted for age, sex, BMI, alcohol and white blood cell count for former smokers of F4 for a) time since quit, b) pack-years, c) time since quit after adjustment for pack-years, d) pack-years after adjustment for time since quit with genome-wide significance level p≤1E-07; sorted by chromosome and mapinfo (Genome build 37).(XLS)  Click here for additional data file
Genes (11): ZMYND8 RARA HNRNPA1 MYO1G ANPEP CNTNAP2 GNG12 PRSS23 F2RL3 AHRR CUTA
